Paper: PMC10206226
Source: Rummagene, which extracts columns of genes from supplementary tables. Genes are given as human symbols even where the study used another organism, and not in the table's order.

Column: Table_1.xlsx-Table_S1-Table_S1_Genecard_platform_identification_of_501_anoikis_genes_with_score_0_4
Caption: them, 501 ARGs with gene scores > 0.4 were preserved for further analysis ( **Table S1**)  Click here for additional data file
Genes (473): ABHD2 ABHD4 ABL1 ACP1 ACTB ACTG1 ADAMTSL1 ADCY10 AFAP1L1 AFP AKT1 AKT2 AKT3 ANGPTL2 ANGPTL4 ANKRD13C ANXA2 ANXA5 APOBEC3G AR ARHGDIA ARHGDIB ARHGEF7 ATF2 ATF4 BAD BAG1 BAG4 BAK1 BAX BCAR1 BCL2 BCL2L1 BCL2L11 BCL2L15 BCL2L2 BDNF BID BIN1 BIRC3 BIRC5 BMF BMP6 BNIP3 BNIP3L BRAF BRCA1 BRCA2 BRMS1 BSG BST2 BUB1 BUB3 C5AR1 CALR CASP10 CASP2 CASP3 CASP6 CASP8 CASP9 CAV1 CBL CCAR2 CCDC178 CCDC80 CCN1 CCN2 CCN6 CCND1 CCR7 CD151 CD24 CD36 CD44 CD63 CDC25C CDC42 CDCP1 CDH1 CDH2 CDH3 CDK1 CDK11A CDK11B CDK2 CDKN1A CDKN1B CDKN2A CDKN3 CDX2 CEACAM1 CEACAM3 CEACAM4 CEACAM5 CEACAM6 CEACAM8 CEBPB CEMIP CENPF CFLAR CHEK2 CLDN1 CLDN18 CLIC4 CLU COL13A1 COL4A2 CPEB2 CPT1A CRABP2 CRIPTO CRYAB CRYBA1 CSK CSNK2A1 CSPG4 CTBP1 CTNNA1 CTNNB1 CTNND1 CTTN CXCL12 CXCL14 CXCL8 CXCR4 CYCS DAP3 DAPK1 DAPK2 DLG1 DNMT1 DOCK1 DOK2 DYNLL2 E2F1 EDA2R EDAR EDIL3 EEF1A1 EEF2K EFHD2 EGF EGFR EHMT2 EIF2AK3 ELANE ELAVL1 ELK1 ENDOG EPHA2 EPHB6 ERBB2 ETV4 EZH2 EZR F10 F3 FADD FAS FASLG FASN FBLIM1 FER FGF2 FN1 FOXA1 FOXC2 FOXO3 FYN GDF2 GKN1 GLI2 GLO1 GLUD1 GNE GRHL2 GSK3B GSTP1 HAVCR2 HGF HIF1A HK2 HMCN1 HMGA1 HMOX1 HOXA10 HRAS HRC HSP90B1 HSPA1A HSPB1 HTRA1 HTRA2 HTRA3 ID2 IFI27 IGF1 IGF1R IKBKG IKZF3 IL17A IL1RAP IL6 ILK INHBB INSR IQGAP1 IRF6 IRX1 ITGA2 ITGA3 ITGA4 ITGA5 ITGA6 ITGA8 ITGAV ITGB1 ITGB3 ITGB4 ITGB5 ITPRIP JUP KDM3A KDR KIF18A KL KLF12 KRAS KRT14 LAMA3 LAMB3 LAMC2 LATS1 LATS2 LCK LDHA LGALS1 LGALS3 LGALS8 LMO3 LPAR1 LRP1 LTB4R2 LTF MAD2L1 MAOA MAP2K1 MAP2K2 MAP3K1 MAP3K7 MAPK1 MAPK11 MAPK3 MAPK8 MAVS MCL1 MDM2 MEGF11 MERTK MET MGAT5 MMP11 MMP13 MMP2 MMP3 MMP9 MNX1 MSLN MTA1 MTDH MTOR MUC1 MUC4 MYBBP1A MYC MYH9 MYO5A NAT1 NDRG1 NFE2L2 NGF NKX2-1 NOS2 NOTCH1 NOTCH3 NOX4 NQO1 NRAS NTF3 NTRK1 NTRK2 NTRK3 OCLN OGT OLFM3 ONECUT1 PAK1 PAK2 PAK3 PAK4 PARP1 PBK PCNA PDCD4 PDCD6IP PDGFB PDGFRB PDK4 PDPK1 PHLDA2 PIK3C2B PIK3CA PIK3CB PIK3CG PIK3R1 PIK3R2 PIK3R3 PIN1 PIP5K1C PITPNC1 PLAT PLAU PLAUR PLG PLK1 PPARG PPP1R13B PPP2CA PPP2R1A PPP2R2A PPP2R2D PPP2R5A PRDM1 PRDX1 PRDX4 PRKACA PRKCA PRKCI PRKCQ PRKD1 PRP4K PTEN PTGS2 PTHLH PTK2 PTK2B PTK6 PTPN1 PTPN11 PTRH2 PXN PYCARD QSOX1 RAC1 RAC3 RACK1 RAD9A RAF1 RANBP9 RB1 RBFOX2 RBL2 RELA RHOA RHOB RHOC RHOG RHOQ RIPK1 ROCK1 ROR1 RPS6KA3 RPS6KB1 S100A11 S100A4 S100A7 SATB1 SBSN SCRIB SDCBP SEMA7A SERPINA1 SERPINB1 SERPINB5 SERPINE1 SESN1 SESN2 SESN3 SETD2 SFN SFRP1 SH3GLB1 SHC1 SIK1 SIK2 SIRPA SIRT1 SIRT3 SIRT6 SKI SKP2 SLC2A1 SLC2A2 SLC39A6 SLCO1B3 SLPI SMAD4 SMAD7 SMARCE1 SNAI1 SNAI2 SNCG SOD2 SP1 SPHK1 SPIB SPINK1 SPP1 SPTA1 SRC SRPX2 SRSF3 STAT3 STK11 STK38 TAGLN TCF7L2 TFDP1 TGFB1 THBS1 THY1 TIAM1 TIMP1 TJP1 TLE1 TLE5 TLN1 TLR3 TNC TNFRSF10B TNFRSF12A TNFRSF1A TNFSF10 TP53 TP63 TP73 TPM1 TPP2 TRAF2 TRIM31 TSC2 TSG101 TUBB3 TWIST1 UBE2C UCHL1 USP11 USP9X VEGFA VPS37A VTN XAF1 XIAP XRCC5 YAP1 YWHAZ ZBTB7A ZEB1 ZEB2 ZG16B ZNF304 ZNF32

Column: Table_1.xlsx-Table_S2-Table_S2_Identification_of_40_differentially_expressed_genes_between_PAAD_and_adjacent_normal_tissues_based_on_TCGA_GSE28735_and_GSE62452_datasets
Caption: them, 501 ARGs with gene scores > 0.4 were preserved for further analysis ( **Table S1**)  Click here for additional data file
Genes (40): BNIP3 CD36 CDCP1 CDH3 CEACAM1 CEACAM5 CEACAM6 CEMIP CLDN18 EDIL3 EGF FN1 HK2 IFI27 IL1RAP ITGA2 ITGA3 ITGB4 LAMA3 LAMB3 LAMC2 LMO3 MET MMP11 MMP13 MMP9 MSLN MUC4 NOX4 NQO1 PAK3 PDK4 PLAT PLAU SERPINB5 SLC2A1 SLCO1B3 SLPI SPINK1 TRIM31
